Paper: PMC6328607 (part 13 of 15)
Gene lists read by software from the paper's tables and supplementary files (Rummagene). Names were converted to human gene symbols, whatever the organism studied; row order is not kept.

Column: 41467_2018_7987_MOESM5_ESM.xlsx-Gene-Sets-Unnamed_805
Caption: (Weighted), and Metric for ranking genes (t Test). Values represent the False Discovery Rate (-log**2**)  Supplementary Data 2
Genes (9): SLC1A3, PDE12, RACGAP1, TARBP2, PDLIM2, SLC39A13, SLAIN2, NECTIN2, MT2A

Column: 41467_2018_7987_MOESM5_ESM.xlsx-Gene-Sets-Unnamed_806
Caption: (Weighted), and Metric for ranking genes (t Test). Values represent the False Discovery Rate (-log**2**)  Supplementary Data 2
Genes (9): PDLIM7, NECTIN3, CIP2A, SLC1A5, RAD1, ZDHHC4, PRR5, CREBRF, RNF151

Column: 41467_2018_7987_MOESM5_ESM.xlsx-Gene-Sets-Unnamed_807
Caption: (Weighted), and Metric for ranking genes (t Test). Values represent the False Discovery Rate (-log**2**)  Supplementary Data 2
Genes (9): PRNP, RCAN1, PDXK, FANCI, RAB11FIP2, SLC20A1, RAD18, SLC25A33, ABLIM3

Column: 41467_2018_7987_MOESM5_ESM.xlsx-Gene-Sets-Unnamed_808
Caption: (Weighted), and Metric for ranking genes (t Test). Values represent the False Discovery Rate (-log**2**)  Supplementary Data 2
Genes (9): ETV1, SLC22A15, RAB20, PEAR1, POLR1G, RAD51, AVPI1, ALCAM, KIF11

Column: 41467_2018_7987_MOESM5_ESM.xlsx-Gene-Sets-Unnamed_809
Caption: (Weighted), and Metric for ranking genes (t Test). Values represent the False Discovery Rate (-log**2**)  Supplementary Data 2
Genes (9): RAD51AP1, HTRA3, SLC22A5, LAMP2, PEG10, KIF14, YARS2, RAB31, MTR

Column: 41467_2018_7987_MOESM5_ESM.xlsx-Gene-Sets-Unnamed_810
Caption: (Weighted), and Metric for ranking genes (t Test). Values represent the False Discovery Rate (-log**2**)  Supplementary Data 2
Genes (9): PHF5A, PDGFC, PELO, KIF15, SLC25A21, RAB34, RPA3, RAD51C, SPARCL1

Column: 41467_2018_7987_MOESM5_ESM.xlsx-Gene-Sets-Unnamed_811
Caption: (Weighted), and Metric for ranking genes (t Test). Values represent the False Discovery Rate (-log**2**)  Supplementary Data 2
Genes (9): RAD51D, PENK, MREG, CTSO, NENF, RAB3D, DIMT1, SLC25A37, KIF18A

Column: 41467_2018_7987_MOESM5_ESM.xlsx-Gene-Sets-Unnamed_812
Caption: (Weighted), and Metric for ranking genes (t Test). Values represent the False Discovery Rate (-log**2**)  Supplementary Data 2
Genes (9): SLC27A2, KIF2A, RAD54B, CHML, CDK14, SNX18, RAB3IP, IVNS1ABP, LEF1

Column: 41467_2018_7987_MOESM5_ESM.xlsx-Gene-Sets-Unnamed_813
Caption: (Weighted), and Metric for ranking genes (t Test). Values represent the False Discovery Rate (-log**2**)  Supplementary Data 2
Genes (9): TFDP1, PGAP1, KIF20A, RPP40, RABEP2, RAPH1, APOD, SLC29A1, GRP

Column: 41467_2018_7987_MOESM5_ESM.xlsx-Gene-Sets-Unnamed_814
Caption: (Weighted), and Metric for ranking genes (t Test). Values represent the False Discovery Rate (-log**2**)  Supplementary Data 2
Genes (9): PHF19, SLC29A2, KIF23, EBF1, RIN2, RAI2, SMYD5, MED19, RASAL2

Column: 41467_2018_7987_MOESM5_ESM.xlsx-Gene-Sets-Unnamed_815
Caption: (Weighted), and Metric for ranking genes (t Test). Values represent the False Discovery Rate (-log**2**)  Supplementary Data 2
Genes (9): RAPGEF2, KIF2C, NOP16, C2orf69, IFIT1, RASSF7, PHGDH, PLPP3, SLC2A11

Column: 41467_2018_7987_MOESM5_ESM.xlsx-Gene-Sets-Unnamed_816
Caption: (Weighted), and Metric for ranking genes (t Test). Values represent the False Discovery Rate (-log**2**)  Supplementary Data 2
Genes (9): ELN, SH3PXD2A, PHLDA1, KIF4A, RASGEF1B, CASP7, RBBP7, SLC2A4RG, MYRF

Column: 41467_2018_7987_MOESM5_ESM.xlsx-Gene-Sets-Unnamed_817
Caption: (Weighted), and Metric for ranking genes (t Test). Values represent the False Discovery Rate (-log**2**)  Supplementary Data 2
Genes (9): RASGRP3, SPR, MEF2C, PHLDB2, MAN1C1, RBM10, SLC31A2, RFC2, KIN

Column: 41467_2018_7987_MOESM5_ESM.xlsx-Gene-Sets-Unnamed_818
Caption: (Weighted), and Metric for ranking genes (t Test). Values represent the False Discovery Rate (-log**2**)  Supplementary Data 2
Genes (9): EDA, RBM28, RASSF5, PCDHGC3, DUSP4, SLC35F2, KIRREL1, SNRPA1, PHTF1

Column: 41467_2018_7987_MOESM5_ESM.xlsx-Gene-Sets-Unnamed_819
Caption: (Weighted), and Metric for ranking genes (t Test). Values represent the False Discovery Rate (-log**2**)  Supplementary Data 2
Genes (9): RBBP8, RNF207, RCAN1, SLC37A2, KLF6, GPR162, RPA1, HEBP2, PHYHIPL

Column: 41467_2018_7987_MOESM5_ESM.xlsx-Gene-Sets-Unnamed_820
Caption: (Weighted), and Metric for ranking genes (t Test). Values represent the False Discovery Rate (-log**2**)  Supplementary Data 2
Genes (9): CMYA5, PGP, RCCD1, PIAS2, SLC38A1, RBM3, SNU13, FOXF2, KLHL42

Column: 41467_2018_7987_MOESM5_ESM.xlsx-Gene-Sets-Unnamed_821
Caption: (Weighted), and Metric for ranking genes (t Test). Values represent the False Discovery Rate (-log**2**)  Supplementary Data 2
Genes (9): SELENOP, SLC3A2, TSPAN3, RECQL4, KLHL7, RBMS1, CRIP2, PIF1, RRP1B

Column: 41467_2018_7987_MOESM5_ESM.xlsx-Gene-Sets-Unnamed_822
Caption: (Weighted), and Metric for ranking genes (t Test). Values represent the False Discovery Rate (-log**2**)  Supplementary Data 2
Genes (9): KRT19, RBMX, SIDT2, PIK3C2B, CXCL16, KLHL8, NT5C3A, REEP1, SLC43A3

Column: 41467_2018_7987_MOESM5_ESM.xlsx-Gene-Sets-Unnamed_823
Caption: (Weighted), and Metric for ranking genes (t Test). Values represent the False Discovery Rate (-log**2**)  Supplementary Data 2
Genes (9): SEMA3A, OAS2, ZDHHC21, PIN1, RFC3, KLC1, RBP1, DEK, SLC46A1

Column: 41467_2018_7987_MOESM5_ESM.xlsx-Gene-Sets-Unnamed_824
Caption: (Weighted), and Metric for ranking genes (t Test). Values represent the False Discovery Rate (-log**2**)  Supplementary Data 2
Genes (9): RFC4, KNTC1, PKMYT1, YPEL4, CNDP2, SLC6A15, ZMYM1, EXTL2, RBPMS

Column: 41467_2018_7987_MOESM5_ESM.xlsx-Gene-Sets-Unnamed_825
Caption: (Weighted), and Metric for ranking genes (t Test). Values represent the False Discovery Rate (-log**2**)  Supplementary Data 2
Genes (9): TMEM9, RFC5, RCN2, ALG8, NDC80, NOP58, NDNF, SLC7A1, PKP4

Column: 41467_2018_7987_MOESM5_ESM.xlsx-Gene-Sets-Unnamed_826
Caption: (Weighted), and Metric for ranking genes (t Test). Values represent the False Discovery Rate (-log**2**)  Supplementary Data 2
Genes (9): RCOR3, ATP8B1, TATDN2, PLPP1, KPNA2, RFPL2, PLA2G4A, NCOR2, SLC7A11

Column: 41467_2018_7987_MOESM5_ESM.xlsx-Gene-Sets-Unnamed_827
Caption: (Weighted), and Metric for ranking genes (t Test). Values represent the False Discovery Rate (-log**2**)  Supplementary Data 2
Genes (7): UGCG, PLAC8, UTP18, RFT1, NDRG1, KPNB1, SLC7A5

Column: 41467_2018_7987_MOESM5_ESM.xlsx-Gene-Sets-Unnamed_828
Caption: (Weighted), and Metric for ranking genes (t Test). Values represent the False Discovery Rate (-log**2**)  Supplementary Data 2
Genes (8): KRAS, P3H4, RFTN1, ARL9, PLCB4, RGS5, SCARA3, SLC7A6

Column: 41467_2018_7987_MOESM5_ESM.xlsx-Gene-Sets-Unnamed_829
Caption: (Weighted), and Metric for ranking genes (t Test). Values represent the False Discovery Rate (-log**2**)  Supplementary Data 2
Genes (9): DTYMK, KRIT1, RGS1, PDLIM1, ARHGEF28, ZC3HAV1L, PLEC, MAML3, SLC9A7

Column: 41467_2018_7987_MOESM5_ESM.xlsx-Gene-Sets-Unnamed_830
Caption: (Weighted), and Metric for ranking genes (t Test). Values represent the False Discovery Rate (-log**2**)  Supplementary Data 2
Genes (9): PLXDC1, RTKN2, KRT18, SLCO1B3, CD55, RGS2, CMTM7, RGS16, PLEKHA5

Column: 41467_2018_7987_MOESM5_ESM.xlsx-Gene-Sets-Unnamed_831
Caption: (Weighted), and Metric for ranking genes (t Test). Values represent the False Discovery Rate (-log**2**)  Supplementary Data 2
Genes (8): GTF3C6, RHOBTB1, KRT33A, RHBDF1, SLCO4A1, PLK1, CAPN6, FLT4

Column: 41467_2018_7987_MOESM5_ESM.xlsx-Gene-Sets-Unnamed_832
Caption: (Weighted), and Metric for ranking genes (t Test). Values represent the False Discovery Rate (-log**2**)  Supplementary Data 2
Genes (9): METRNL, SLFN5, TCEAL3, PLK4, RHOB, KRT34, RHOBTB3, CCDC15, CHST8

Column: 41467_2018_7987_MOESM5_ESM.xlsx-Gene-Sets-Unnamed_833
Caption: (Weighted), and Metric for ranking genes (t Test). Values represent the False Discovery Rate (-log**2**)  Supplementary Data 2
Genes (9): RHOF, ACER3, SLITRK6, PYGL, SH2D6, PLOD2, SLC43A1, RHOC, KRT7

Column: 41467_2018_7987_MOESM5_ESM.xlsx-Gene-Sets-Unnamed_834
Caption: (Weighted), and Metric for ranking genes (t Test). Values represent the False Discovery Rate (-log**2**)  Supplementary Data 2
Genes (9): APLN, EBNA1BP2, RHOT2, SMARCA4, KRT8, SLC43A2, BPIFA1, PLS3, RHOD

Column: 41467_2018_7987_MOESM5_ESM.xlsx-Gene-Sets-Unnamed_835
Caption: (Weighted), and Metric for ranking genes (t Test). Values represent the False Discovery Rate (-log**2**)  Supplementary Data 2
Genes (9): PMP22, KRTAP2-1, RIMS2, NSUN2, RIF1, SLC1A5, FRY, SMPDL3B, SYT1

Column: 41467_2018_7987_MOESM5_ESM.xlsx-Gene-Sets-Unnamed_836
Caption: (Weighted), and Metric for ranking genes (t Test). Values represent the False Discovery Rate (-log**2**)  Supplementary Data 2
Genes (9): RIMS3, PNMA2, KTI12, RUNX2, POLE3, PRKCI, SNAPC3, TNR, RIPK4

Column: 41467_2018_7987_MOESM5_ESM.xlsx-Gene-Sets-Unnamed_837
Caption: (Weighted), and Metric for ranking genes (t Test). Values represent the False Discovery Rate (-log**2**)  Supplementary Data 2
Genes (9): C10orf88, GEMIN2, SNCA, LAMA1, GLIPR2, ANPEP, POLA2, CDT1, RNASEH2A

Column: 41467_2018_7987_MOESM5_ESM.xlsx-Gene-Sets-Unnamed_838
Caption: (Weighted), and Metric for ranking genes (t Test). Values represent the False Discovery Rate (-log**2**)  Supplementary Data 2
Genes (7): POLD1, DBN1, RNF150, LSM7, SLC20A2, CDSN, LAMB3

Column: 41467_2018_7987_MOESM5_ESM.xlsx-Gene-Sets-Unnamed_839
Caption: (Weighted), and Metric for ranking genes (t Test). Values represent the False Discovery Rate (-log**2**)  Supplementary Data 2
Genes (8): HSPBP1, PINK1, ZNF469, LAMC2, POLE2, ARK2C, RNASEH2A, PRMT1

Column: 41467_2018_7987_MOESM5_ESM.xlsx-Gene-Sets-Unnamed_840
Caption: (Weighted), and Metric for ranking genes (t Test). Values represent the False Discovery Rate (-log**2**)  Supplementary Data 2
Genes (8): SNTB2, SLC25A25, LARP1B, PARP1, RNF167, POLQ, NDRG2, RND2

Column: 41467_2018_7987_MOESM5_ESM.xlsx-Gene-Sets-Unnamed_841
Caption: (Weighted), and Metric for ranking genes (t Test). Values represent the False Discovery Rate (-log**2**)  Supplementary Data 2
Genes (9): RNF44, UNC119B, LARP4B, POLR2A, RNF182, TLE1, FAP, SNX12, TARBP2

Column: 41467_2018_7987_MOESM5_ESM.xlsx-Gene-Sets-Unnamed_842
Caption: (Weighted), and Metric for ranking genes (t Test). Values represent the False Discovery Rate (-log**2**)  Supplementary Data 2
Genes (9): SNX27, LAS1L, RNF151, RNF207, NREP, RBM39, PLPP5, AUTS2, POLR3D

Column: 41467_2018_7987_MOESM5_ESM.xlsx-Gene-Sets-Unnamed_843
Caption: (Weighted), and Metric for ranking genes (t Test). Values represent the False Discovery Rate (-log**2**)  Supplementary Data 2
Genes (9): SLC25A33, SNX7, EPB41L1, COX15, ZNF804A, RNPC3, RNF34, LBR, PPARA

Column: 41467_2018_7987_MOESM5_ESM.xlsx-Gene-Sets-Unnamed_844
Caption: (Weighted), and Metric for ranking genes (t Test). Values represent the False Discovery Rate (-log**2**)  Supplementary Data 2
Genes (7): RNF41, OLFM1, SOHLH2, LCMT2, POLR1G, LRR1, CSE1L

Column: 41467_2018_7987_MOESM5_ESM.xlsx-Gene-Sets-Unnamed_845
Caption: (Weighted), and Metric for ranking genes (t Test). Values represent the False Discovery Rate (-log**2**)  Supplementary Data 2
Genes (9): TLCD3A, LCORL, RNH1, MTR, SORD, EXT1, TGFBI, PPM1H, ROCK2

Column: 41467_2018_7987_MOESM5_ESM.xlsx-Gene-Sets-Unnamed_846
Caption: (Weighted), and Metric for ranking genes (t Test). Values represent the False Discovery Rate (-log**2**)  Supplementary Data 2
Genes (8): ARHGDIG, PPP2R2C, ROR1, LDLRAP1, DAPK1, RNF144A, SOX15, RPA3

Column: 41467_2018_7987_MOESM5_ESM.xlsx-Gene-Sets-Unnamed_847
Caption: (Weighted), and Metric for ranking genes (t Test). Values represent the False Discovery Rate (-log**2**)  Supplementary Data 2
Genes (8): AOX1, RPL13, PRC1, MREG, YIF1A, SOX7, MANF, LEF1

Column: 41467_2018_7987_MOESM5_ESM.xlsx-Gene-Sets-Unnamed_848
Caption: (Weighted), and Metric for ranking genes (t Test). Values represent the False Discovery Rate (-log**2**)  Supplementary Data 2
Genes (9): PRDX2, RPS3, SPAG9, RPL22L1, ACTG2, LETM2, ADGRE2, ABCA8, C18orf54

Column: 41467_2018_7987_MOESM5_ESM.xlsx-Gene-Sets-Unnamed_849
Caption: (Weighted), and Metric for ranking genes (t Test). Values represent the False Discovery Rate (-log**2**)  Supplementary Data 2
Genes (9): ITSN1, RPS9, SPATS2, IVNS1ABP, PRICKLE1, LHFPL6, RPL39L, SNRNP35, GPNMB

Column: 41467_2018_7987_MOESM5_ESM.xlsx-Gene-Sets-Unnamed_850
Caption: (Weighted), and Metric for ranking genes (t Test). Values represent the False Discovery Rate (-log**2**)  Supplementary Data 2
Genes (9): MTREX, RPP40, PRIM2, LIF, RRAGD, SPC24, RRBP1, AMIGO2, TCIM

Column: 41467_2018_7987_MOESM5_ESM.xlsx-Gene-Sets-Unnamed_851
Caption: (Weighted), and Metric for ranking genes (t Test). Values represent the False Discovery Rate (-log**2**)  Supplementary Data 2
Genes (9): GRWD1, SMYD5, SPEN, PRKACB, RRAS, RRM1, LRATD1, LSAMP, LIFR

Column: 41467_2018_7987_MOESM5_ESM.xlsx-Gene-Sets-Unnamed_852
Caption: (Weighted), and Metric for ranking genes (t Test). Values represent the False Discovery Rate (-log**2**)  Supplementary Data 2
Genes (9): NOP16, RRM2, LIN9, CAVIN3, DPT, NR1H3, WNK3, RRAS2, SPIRE1

Column: 41467_2018_7987_MOESM5_ESM.xlsx-Gene-Sets-Unnamed_853
Caption: (Weighted), and Metric for ranking genes (t Test). Values represent the False Discovery Rate (-log**2**)  Supplementary Data 2
Genes (9): SSBP2, OPCML, SPOCK1, PRKD1, KLF5, NDC1, RRP7A, LIPA, RRM2

Column: 41467_2018_7987_MOESM5_ESM.xlsx-Gene-Sets-Unnamed_854
Caption: (Weighted), and Metric for ranking genes (t Test). Values represent the False Discovery Rate (-log**2**)  Supplementary Data 2
Genes (9): PRMT5, SPRED1, PAPPA, LMAN1, CASP7, RSBN1, RTKN2, THUMPD1, TM9SF1

Column: 41467_2018_7987_MOESM5_ESM.xlsx-Gene-Sets-Unnamed_855
Caption: (Weighted), and Metric for ranking genes (t Test). Values represent the False Discovery Rate (-log**2**)  Supplementary Data 2
Genes (9): PRKG1, PROS1, SPRED2, RTN1, IFRD1, RTN4, ANKRD50, LMNB1, SPR

Column: 41467_2018_7987_MOESM5_ESM.xlsx-Gene-Sets-Unnamed_856
Caption: (Weighted), and Metric for ranking genes (t Test). Values represent the False Discovery Rate (-log**2**)  Supplementary Data 2
Genes (9): SPRR1A, HDAC4, RTN4R, DSCAM, RWDD3, LMNB2, DUSP4, NHP2, PRR11

Column: 41467_2018_7987_MOESM5_ESM.xlsx-Gene-Sets-Unnamed_857
Caption: (Weighted), and Metric for ranking genes (t Test). Values represent the False Discovery Rate (-log**2**)  Supplementary Data 2
Genes (8): CRACD, SPRR1B, S1PR1, S100A11, MYO19, NEK6, PRR16, DDX60

Column: 41467_2018_7987_MOESM5_ESM.xlsx-Gene-Sets-Unnamed_858
Caption: (Weighted), and Metric for ranking genes (t Test). Values represent the False Discovery Rate (-log**2**)  Supplementary Data 2
Genes (8): CENPV, TREM2, RPA1, NDNF, GK, SAE1, SPRR3, S100A6

Column: 41467_2018_7987_MOESM5_ESM.xlsx-Gene-Sets-Unnamed_859
Caption: (Weighted), and Metric for ranking genes (t Test). Values represent the False Discovery Rate (-log**2**)  Supplementary Data 2
Genes (8): MX1, PRSS23, PIGQ, SAMD1, FLCN, SNU13, SPRY1, S100A8

Column: 41467_2018_7987_MOESM5_ESM.xlsx-Gene-Sets-Unnamed_860
Caption: (Weighted), and Metric for ranking genes (t Test). Values represent the False Discovery Rate (-log**2**)  Supplementary Data 2
Genes (8): MITF, FBXO32, CRIP2, SAMD4A, TMPRSS15, SAMD9L, MSH2, SPRY2

Column: 41467_2018_7987_MOESM5_ESM.xlsx-Gene-Sets-Unnamed_861
Caption: (Weighted), and Metric for ranking genes (t Test). Values represent the False Discovery Rate (-log**2**)  Supplementary Data 2
Genes (7): DSE, KRT19, AKR1C3, DPH1, SPTLC3, PRUNE2, SAMHD1

Column: 41467_2018_7987_MOESM5_ESM.xlsx-Gene-Sets-Unnamed_862
Caption: (Weighted), and Metric for ranking genes (t Test). Values represent the False Discovery Rate (-log**2**)  Supplementary Data 2
Genes (9): FABP7, PSG1, LONRF3, PLOD3, MTHFD1L, SCAMP4, DEK, SAT1, SREBF1

Column: 41467_2018_7987_MOESM5_ESM.xlsx-Gene-Sets-Unnamed_863
Caption: (Weighted), and Metric for ranking genes (t Test). Values represent the False Discovery Rate (-log**2**)  Supplementary Data 2
Genes (9): KLHL24, PPP2R1B, LOXL2, AGRN, SCAPER, SBK1, PSG3, SRGAP1, ZMYM1

Column: 41467_2018_7987_MOESM5_ESM.xlsx-Gene-Sets-Unnamed_864
Caption: (Weighted), and Metric for ranking genes (t Test). Values represent the False Discovery Rate (-log**2**)  Supplementary Data 2
Genes (9): PSG4, SRPX2, LOXL3, SCARA3, ATXN10, ENKD1, WNT2B, IFI44, GPSM1

Column: 41467_2018_7987_MOESM5_ESM.xlsx-Gene-Sets-Unnamed_865
Caption: (Weighted), and Metric for ranking genes (t Test). Values represent the False Discovery Rate (-log**2**)  Supplementary Data 2
Genes (9): SCHIP1, SCD5, ALG8, RPL34, PSG5, SRRM2, PPP1R3C, LRP8, MT2A

Column: 41467_2018_7987_MOESM5_ESM.xlsx-Gene-Sets-Unnamed_866
Caption: (Weighted), and Metric for ranking genes (t Test). Values represent the False Discovery Rate (-log**2**)  Supplementary Data 2
Genes (9): TATDN2, ALG13, SRXN1, SCLY, LRRC1, C11orf24, SCHIP1, GAS6, PSG6

Column: 41467_2018_7987_MOESM5_ESM.xlsx-Gene-Sets-Unnamed_867
Caption: (Weighted), and Metric for ranking genes (t Test). Values represent the False Discovery Rate (-log**2**)  Supplementary Data 2
Genes (9): SCN7A, PSG9, LRRC59, SSH1, SFRP2, COPS7A, UTP18, PWP1, SDK1

Column: 41467_2018_7987_MOESM5_ESM.xlsx-Gene-Sets-Unnamed_868
Caption: (Weighted), and Metric for ranking genes (t Test). Values represent the False Discovery Rate (-log**2**)  Supplementary Data 2
Genes (8): RIPK3, MGP, SLC12A4, ARL9, CAVIN2, SSH3, LRRC8C, PSIP1

Column: 41467_2018_7987_MOESM5_ESM.xlsx-Gene-Sets-Unnamed_869
Caption: (Weighted), and Metric for ranking genes (t Test). Values represent the False Discovery Rate (-log**2**)  Supplementary Data 2
Genes (9): ST3GAL4, SLC24A3, GDNF, LSM12, PPIB, SPRYD4, PSMD9, FRRS1, SEC22C

Column: 41467_2018_7987_MOESM5_ESM.xlsx-Gene-Sets-Unnamed_870
Caption: (Weighted), and Metric for ranking genes (t Test). Values represent the False Discovery Rate (-log**2**)  Supplementary Data 2
Genes (9): PHLDA3, RPF2, ST6GALNAC2, PSRC1, LSM14A, HSPB7, CAVIN2, SEC24A, DTYMK

Column: 41467_2018_7987_MOESM5_ESM.xlsx-Gene-Sets-Unnamed_871
Caption: (Weighted), and Metric for ranking genes (t Test). Values represent the False Discovery Rate (-log**2**)  Supplementary Data 2
Genes (9): GALNT2, EXOC6, PTGDR, STAMBPL1, HSPH1, TCP11L2, CMTM7, LSM8, SEC61A2

Column: 41467_2018_7987_MOESM5_ESM.xlsx-Gene-Sets-Unnamed_872
Caption: (Weighted), and Metric for ranking genes (t Test). Values represent the False Discovery Rate (-log**2**)  Supplementary Data 2
Genes (9): LTBP1, STAT4, ENPP2, SELENBP1, HIBADH, GTF3C6, PTGER4, SEC61B, HAUS1

Column: 41467_2018_7987_MOESM5_ESM.xlsx-Gene-Sets-Unnamed_873
Caption: (Weighted), and Metric for ranking genes (t Test). Values represent the False Discovery Rate (-log**2**)  Supplementary Data 2
Genes (9): STAT6, GPX7, HECTD2, NCAPG2, SEMA4F, PTGS2, SENP7, SMCO4, CCDC15

Column: 41467_2018_7987_MOESM5_ESM.xlsx-Gene-Sets-Unnamed_874
Caption: (Weighted), and Metric for ranking genes (t Test). Values represent the False Discovery Rate (-log**2**)  Supplementary Data 2
Genes (8): DDA1, COL15A1, NT5DC2, ACER3, HACD3, STC2, SEMA5A, LY6E

Column: 41467_2018_7987_MOESM5_ESM.xlsx-Gene-Sets-Unnamed_875
Caption: (Weighted), and Metric for ranking genes (t Test). Values represent the False Discovery Rate (-log**2**)  Supplementary Data 2
Genes (8): SLC40A1, APLN, STEAP2, RPP30, PLAGL1, LYAR, SERPINE1, PTPN1

Column: 41467_2018_7987_MOESM5_ESM.xlsx-Gene-Sets-Unnamed_876
Caption: (Weighted), and Metric for ranking genes (t Test). Values represent the False Discovery Rate (-log**2**)  Supplementary Data 2
Genes (9): SERPINE2, PTPN21, MAMDC2, LCLAT1, NAF1, STK4, A2M, SLC1A5, SESN1

Column: 41467_2018_7987_MOESM5_ESM.xlsx-Gene-Sets-Unnamed_877
Caption: (Weighted), and Metric for ranking genes (t Test). Values represent the False Discovery Rate (-log**2**)  Supplementary Data 2
Genes (9): SESTD1, PGK1, NCS1, SERPINH1, AGT, POLE3, LYN, PTPRJ, STON2

Column: 41467_2018_7987_MOESM5_ESM.xlsx-Gene-Sets-Unnamed_878
Caption: (Weighted), and Metric for ranking genes (t Test). Values represent the False Discovery Rate (-log**2**)  Supplementary Data 2
Genes (9): CLEC11A, GEMIN2, SFPQ, FANCG, SUSD2, LYPD6, RXFP1, CAVIN1, SERTAD4

Column: 41467_2018_7987_MOESM5_ESM.xlsx-Gene-Sets-Unnamed_879
Caption: (Weighted), and Metric for ranking genes (t Test). Values represent the False Discovery Rate (-log**2**)  Supplementary Data 2
Genes (8): IGFBP5, ADRA2A, SVEP1, LSM7, SETD3, SARS2, SCAF11, LYSMD2

Column: 41467_2018_7987_MOESM5_ESM.xlsx-Gene-Sets-Unnamed_880
Caption: (Weighted), and Metric for ranking genes (t Test). Values represent the False Discovery Rate (-log**2**)  Supplementary Data 2
Genes (9): SFTPD, PRMT1, MAD2L1, SYNC, NDUFAF5, HEXB, SFRP1, NMU, PVR

Column: 41467_2018_7987_MOESM5_ESM.xlsx-Gene-Sets-Unnamed_881
Caption: (Weighted), and Metric for ranking genes (t Test). Values represent the False Discovery Rate (-log**2**)  Supplementary Data 2
Genes (8): SGCE, SYNE1, NECTIN2, CHRM4, TRA2B, MAD2L2, CES1, PARP1

Column: 41467_2018_7987_MOESM5_ESM.xlsx-Gene-Sets-Unnamed_882
Caption: (Weighted), and Metric for ranking genes (t Test). Values represent the False Discovery Rate (-log**2**)  Supplementary Data 2
Genes (8): SRSF11, SYNJ2, PXDN, FSIP1, MAGOH, NAV1, SGK1, BASP1

Column: 41467_2018_7987_MOESM5_ESM.xlsx-Gene-Sets-Unnamed_883
Caption: (Weighted), and Metric for ranking genes (t Test). Values represent the False Discovery Rate (-log**2**)  Supplementary Data 2
Genes (8): ITGA6, CDK14, MALT1, SH2D4A, PXMP2, SCAF11, SYT12, UNC119B

Column: 41467_2018_7987_MOESM5_ESM.xlsx-Gene-Sets-Unnamed_884
Caption: (Weighted), and Metric for ranking genes (t Test). Values represent the False Discovery Rate (-log**2**)  Supplementary Data 2
Genes (8): SH3BGRL3, SRSF5, CCDC137, SYT8, POLR3D, QSER1, AOC3, MAN2A1

Column: 41467_2018_7987_MOESM5_ESM.xlsx-Gene-Sets-Unnamed_885
Caption: (Weighted), and Metric for ranking genes (t Test). Values represent the False Discovery Rate (-log**2**)  Supplementary Data 2
Genes (7): QSOX1, SH3BP5, CYB5R3, MANEA, KDR, SYTL1, COX15

Column: 41467_2018_7987_MOESM5_ESM.xlsx-Gene-Sets-Unnamed_886
Caption: (Weighted), and Metric for ranking genes (t Test). Values represent the False Discovery Rate (-log**2**)  Supplementary Data 2
Genes (8): SYTL4, RAB23, MAP1B, CSE1L, SFXN1, PNO1, SH3GLB1, GLMP

Column: 41467_2018_7987_MOESM5_ESM.xlsx-Gene-Sets-Unnamed_887
Caption: (Weighted), and Metric for ranking genes (t Test). Values represent the False Discovery Rate (-log**2**)  Supplementary Data 2
Genes (8): SH3TC1, EPCAM, TLCD3A, RAB5A, MAP2K3, ARMCX2, RPS6KA5, SFXN2

Column: 41467_2018_7987_MOESM5_ESM.xlsx-Gene-Sets-Unnamed_888
Caption: (Weighted), and Metric for ranking genes (t Test). Values represent the False Discovery Rate (-log**2**)  Supplementary Data 2
Genes (7): TAF15, ARHGDIG, SGCD, PLSCR1, MAPK8, RABEPK, SHCBP1

Column: 41467_2018_7987_MOESM5_ESM.xlsx-Gene-Sets-Unnamed_889
Caption: (Weighted), and Metric for ranking genes (t Test). Values represent the False Discovery Rate (-log**2**)  Supplementary Data 2
Genes (8): ALAD, C1RL, ARHGEF26, TANC2, MAPKAP1, MANF, SHROOM3, RACGAP1

Column: 41467_2018_7987_MOESM5_ESM.xlsx-Gene-Sets-Unnamed_890
Caption: (Weighted), and Metric for ranking genes (t Test). Values represent the False Discovery Rate (-log**2**)  Supplementary Data 2
Genes (8): SGK1, C18orf54, PXDC1, SIAH1, MAPRE1, RAD1, TBC1D1, CHSY1

Column: 41467_2018_7987_MOESM5_ESM.xlsx-Gene-Sets-Unnamed_891
Caption: (Weighted), and Metric for ranking genes (t Test). Values represent the False Discovery Rate (-log**2**)  Supplementary Data 2
Genes (6): ITGA7, TBC1D5, MRE11, SGO2, RAD18, SNRNP35

Column: 41467_2018_7987_MOESM5_ESM.xlsx-Gene-Sets-Unnamed_892
Caption: (Weighted), and Metric for ranking genes (t Test). Values represent the False Discovery Rate (-log**2**)  Supplementary Data 2
Genes (8): SH2D4A, SLC15A3, UNC5C, RAD23B, MASTL, RNPS1, TCEA2, AMIGO2

Column: 41467_2018_7987_MOESM5_ESM.xlsx-Gene-Sets-Unnamed_893
Caption: (Weighted), and Metric for ranking genes (t Test). Values represent the False Discovery Rate (-log**2**)  Supplementary Data 2
Genes (8): GRWD1, SH2D5, TCOF1, SLC16A5, KLF4, MATN3, RAD51, EPAS1

Column: 41467_2018_7987_MOESM5_ESM.xlsx-Gene-Sets-Unnamed_894
Caption: (Weighted), and Metric for ranking genes (t Test). Values represent the False Discovery Rate (-log**2**)  Supplementary Data 2
Genes (8): SLC22A4, TEX9, WNK3, ANGPT1, SH3RF1, MBD2, RAD51AP1, CKAP5

Column: 41467_2018_7987_MOESM5_ESM.xlsx-Gene-Sets-Unnamed_895
Caption: (Weighted), and Metric for ranking genes (t Test). Values represent the False Discovery Rate (-log**2**)  Supplementary Data 2
Genes (8): ANGPTL4, MCAM, RAD51C, SH3TC1, ANTXR2, GRK6, SLC8B1, TFCP2L1

Column: 41467_2018_7987_MOESM5_ESM.xlsx-Gene-Sets-Unnamed_896
Caption: (Weighted), and Metric for ranking genes (t Test). Values represent the False Discovery Rate (-log**2**)  Supplementary Data 2
Genes (8): RAD51D, SLC25A51, SRGAP1, SH3TC2, TGFB2, SLC25A24, NDC1, GTF2E1

Column: 41467_2018_7987_MOESM5_ESM.xlsx-Gene-Sets-Unnamed_897
Caption: (Weighted), and Metric for ranking genes (t Test). Values represent the False Discovery Rate (-log**2**)  Supplementary Data 2
Genes (8): RAD54B, SLC25A37, ADGRG6, TGFBR2, SHB, THUMPD1, MCFD2, SLC25A36

Column: 41467_2018_7987_MOESM5_ESM.xlsx-Gene-Sets-Unnamed_898
Caption: (Weighted), and Metric for ranking genes (t Test). Values represent the False Discovery Rate (-log**2**)  Supplementary Data 2
Genes (8): MCL1, MYD88, TGFBR3, SLC25A4, SHC4, BTBD19, IFRD1, RAPH1

Column: 41467_2018_7987_MOESM5_ESM.xlsx-Gene-Sets-Unnamed_899
Caption: (Weighted), and Metric for ranking genes (t Test). Values represent the False Discovery Rate (-log**2**)  Supplementary Data 2
Genes (8): SHCBP1, SLC35F2, DTX3, NHP2, MCM10, RASAL2, TGFBRAP1, RFWD3

Column: 41467_2018_7987_MOESM5_ESM.xlsx-Gene-Sets-Unnamed_900
Caption: (Weighted), and Metric for ranking genes (t Test). Values represent the False Discovery Rate (-log**2**)  Supplementary Data 2
Genes (8): RASSF7, FLRT2, SHMT2, MYO19, CEP290, MCM2, SLC35F5, TGM1

Column: 41467_2018_7987_MOESM5_ESM.xlsx-Gene-Sets-Unnamed_901
Caption: (Weighted), and Metric for ranking genes (t Test). Values represent the False Discovery Rate (-log**2**)  Supplementary Data 2
Genes (8): THBS1, SIDT1, PCGF5, KHDRBS3, RBBP7, MCM3, SLC39A6, GK

Column: 41467_2018_7987_MOESM5_ESM.xlsx-Gene-Sets-Unnamed_902
Caption: (Weighted), and Metric for ranking genes (t Test). Values represent the False Discovery Rate (-log**2**)  Supplementary Data 2
Genes (8): SEC24D, RBM10, MCM4, THSD4, WDR36, SLC4A9, PIGQ, SIM2

Column: 41467_2018_7987_MOESM5_ESM.xlsx-Gene-Sets-Unnamed_903
Caption: (Weighted), and Metric for ranking genes (t Test). Values represent the False Discovery Rate (-log**2**)  Supplementary Data 2
Genes (7): TNFRSF21, MYO18A, MCM5, RBM12, MSH2, SLC6A20, SIRT6

Column: 41467_2018_7987_MOESM5_ESM.xlsx-Gene-Sets-Unnamed_904
Caption: (Weighted), and Metric for ranking genes (t Test). Values represent the False Discovery Rate (-log**2**)  Supplementary Data 2
Genes (5): SLC6A6, MCM6, RBM28, TIMP2, SKP2

Column: 41467_2018_7987_MOESM5_ESM.xlsx-Gene-Sets-Unnamed_905
Caption: (Weighted), and Metric for ranking genes (t Test). Values represent the False Discovery Rate (-log**2**)  Supplementary Data 2
Genes (7): KIF7, SENP1, RCAN1, MTHFD1L, SLC10A2, MCM7, TIMP3

Column: 41467_2018_7987_MOESM5_ESM.xlsx-Gene-Sets-Unnamed_906
Caption: (Weighted), and Metric for ranking genes (t Test). Values represent the False Discovery Rate (-log**2**)  Supplementary Data 2
Genes (8): SLCO2A1, TIPARP, EXOSC2, PPP2R1B, SLC16A6, DZIP1, MCM8, RCCD1
